Paper: PMC11320150
Source: Rummagene, which extracts columns of genes from supplementary tables. Genes are given as human symbols even where the study used another organism, and not in the table's order.

Column: main.nxml-Table_1-Gene
Genes (5): CHGB CEBPD CTSS C3 CD14

Column: main.nxml-Table_1-Gene_1
Genes (5): SPON2 SAA1 SOCS3 SPP1 TNC

Column: main.nxml-Table_1-Gene_2
Genes (5): IFITM2 NPPA PLA2G2A FCGR2A LIF
